Paper: PMC8599335
Gene lists read by software from the paper's tables and supplementary files (Rummagene). Names were converted to human gene symbols, whatever the organism studied; row order is not kept.

Column: 12015_2021_10232_MOESM2_ESM.docx-1-Gene
Caption: the loci of SOX9 and INS, CRISPR/Cas9 were used. SgRNAs were calculated with CCTop [**1**]  Supplementary file2 (DOCX 3.56 mb)
Genes (16): CPA1, G6PD, GCG, GCK, INS, NANOG, NEUROG3, NKX2-2, NKX6-1, PDX1, POU5F1, SOX2, SOX9, SST, TBP, TUBA1A
